Paper: PMC6224845
Source: Rummagene, which extracts columns of genes from supplementary tables. Genes are given as human symbols even where the study used another organism, and not in the table's order.

Column: JBS-35-77828.nxml--Transcript
Caption: up- and down-regulated genes at 4 h and 8 h of recovery (Figure 2D, **Table 3**)  Expression level of genes encoding transcription regulators, kinases and phosphatases, and cytokines and growth factors in m.vastus lateralis prior to, 4 h and 8 h after intensive cycling session (70 min, 70% V˙O2max; n=2). Fold change was shown only for significantly (Padj < 0.05) differentially expressed genes. Genes with supportive protein reliability in human skeletal muscle according to The Human Protein Atlas were marked: + detectable, n/d not detectable, n/a not availableFold change, log2Transcription regulatorsARNTLATOH8BHLHE41CEBPBCIARTCITED2DBPESRRGFOSFOXK1FOXO3HDAC4HDAC9HES1HES4HSF2JUNBJUNDKLF10KLF13KLF15LDB2MAFFMAFGMNTNCOA3NFIL3NFKBIANR1D1NR1D2NR4A3PER1PER2PER3PITX2PLAGL2PPARAPPARGC1APPARGC1BRAI1RARARBM20RRN3SERTAD1SERTAD3SOX6SREBF1SS18L1TCF15TEFTLE1TLE4TRIM27VGLL2ZBTB16ZC3H6ZFP36ZMIZ1ZNF493ZNF629ZNF827Kinases and phosphatasesALPK3CTDSP2DUSP1DUSP10DUSP7FAM20CFN3KHK2MAP3K14MKNK2PACSIN2PIK3R3PPP1R16BPPP1R9BPPP2R3APPTC7PRKAG2PRKG1SGK1SIK1SIK2SMG1TEKTRPM7Cytokines and growth factorsANGPT2APLNSTC2VEGFAWNT11WNT9A
Genes (22): BMAL1, ESRRG, FOS, GAPDH, HDAC9, JUNB, KLF10, KLF15, MAFG, NFIL3, NFKBIA, NR1D1, NR4A3, PDK4, PER1, PPARGC1A, PPARGC1B, PRKAG2, RARA, RPLP0, SIK1, TLE1

Column: JBS-35-77828.nxml--Official_symbol
Genes (91): ALPK3, ANGPT2, APLN, ATOH8, BHLHE41, BMAL1, CEBPB, CIART, CITED2, CTDSP2, DBP, DUSP1, DUSP10, DUSP7, ESRRG, FAM20C, FN3K, FOS, FOXK1, FOXO3, HDAC4, HDAC9, HES1, HES4, HK2, HSF2, JUNB, JUND, KLF10, KLF13, KLF15, LDB2, MAFF, MAFG, MAP3K14, MKNK2, MNT, NCOA3, NFIL3, NFKBIA, NR1D1, NR1D2, NR4A3, PACSIN2, PER1, PER2, PER3, PIK3R3, PITX2, PLAGL2, PPARA, PPARGC1A, PPARGC1B, PPP1R16B, PPP1R9B, PPP2R3A, PPTC7, PRKAG2, PRKG1, RAI1, RARA, RBM20, RRN3, SERTAD1, SERTAD3, SGK1, SIK1, SIK2, SMG1, SOX6, SREBF1, SS18L1, STC2, TCF15, TEF, TEK, TLE1, TLE4, TRIM27, TRPM7, VEGFA, VGLL2, WNT11, WNT9A, ZBTB16, ZC3H6, ZFP36, ZMIZ1, ZNF493, ZNF629, ZNF827
